Paper: PMC12901460
Gene lists read by software from the paper's tables and supplementary files (Rummagene). Names were converted to human gene symbols, whatever the organism studied; row order is not kept.

Column: Table1.csv--cellcluster
Genes (12): BBS9, C12orf57, C2, C3, C4A, C5, C6, C7, C9, PLAC8, SUPT20H, TBL1XR1
